Gene lists read by software from the paper's tables and supplementary files (Rummagene). Names were converted to human gene symbols, whatever the organism studied; row order is not kept.

Genes (7): CCR3, CCL11, IL4, IL5RA, IL5, IL6, CD4
Column: Table_1.xlsx-Tabelle2-BIOCARTA_IL5_PATHWAY
Caption: A list of all MSigDB gene sets used for this analysis is available as **Supplemental Table 1**  Click here for additional data file

Genes (146): BCL6, SLC12A2, JAML, TAF4B, PHF20L1, SOCS2, PLPP1, HIPK2, ID2, BCL2, FURIN, ETNK1, NCOA3, RASGRP3, RFLNB, BTG1, TRAFD1, JCHAIN, CXCL13, ARRDC2, PITRM1, BHLHE40, LRRN1, OR5AN1, ELAPOR2, PGM1, CES4A, CERS6, KRT1, HIPK1, IL5, SLC26A11, RPL5, POLR2M, IL1B, TMEM71, FLT3LG, CISH, IKZF1, CYSLTR2, IKZF4, DACT1, IL36A, STK17B, SGSH, IL13, CDH1, PTGER2, IL2RA, CCL1, PECAM1, NDFIP2, CEACAM1, NFKBIZ, CSF1, TNFRSF9, BCL2L1, SNTB1, MEOX1, TNFRSF14, IL4R, CASP3, GFI1, ASAP1, DUSP5, RAP2B, HPGD, MEF2C, TIAM1, GNPDA1, CCL22, PLLP, MAL, NR4A3, H4C14, TBC1D1, ITK, RAB30, ENO1, LRFN2, TTC39B, ALOX5, SOCS1, DHRS3, FOXP3, LIF, CYTIP, BCL9L, SERPINB6, KLF3, EEIG2, PLCL1, PLXDC1, BATF, TAB2, CAMK2D, TPP2, IRF4, LCP2, RRAGD, NABP1, DEPDC7, KPNA6, ISCA1, SEMA5A, NAT9, TSC22D3, IL17RB, CYSLTR1, RAB19, SLC39A8, CNKSR2, FCER2, CD69, SPINT2, CDCA7L, RAP1A, CD200R1, CD83, STAP1, MRPL35, STAT4, CYLD, DARS1, CD84, MKRN1, YEATS4, RRS1, SYTL3, SLCO3A1, SEMA7A, RASL11A, IMMT, SLC37A3, XBP1, LRRC32, EOMES, DPP4, PCGF5, NRCAM, APBB1IP, NSMCE1, ELL2, DCDC1, RAB27B, DUSP4
Column: Table_1.xlsx-Tabelle2-BOSCO_ALLERGEN_INDUCED_TH2_ASSOCIATED_MODULE
Caption: A list of all MSigDB gene sets used for this analysis is available as **Supplemental Table 1**  Click here for additional data file

Genes (199): ZBTB11, TIFAB, SAMD9L, ZNF207, SFRP2, ANKRD28, SLC15A4, PRCC, SENP7, QTRT2, ITGB2, TXNDC9, BST1, GSPT2, GRIN3A, PNPT1, GPRIN3, MAPK1, RRM2B, MCF2, DNAJC3, PTPRC, ACOX3, NUDCD1, GPR65, LRRC8A, LARP1, NEK3, OSBPL9, SUSD3, WIPI2, METTL26, ALDH7A1, PHOX2A, TMEM242, MRPS34, RAP1GAP2, ZNF260, TMEM50B, PPCDC, SESN3, AKNA, HRH2, OSBPL3, KLF7, CDC14A, B3GALT5, ERAP1, TUT4, ARRDC2, PI4K2B, SELP, SLC9B1, SOCS2, PLXDC2, SEPHS2, FAM120B, NDFIP2, CIBAR1, GNA11, CDC14B, WDR45, MACIR, MOB2, DHRS7, UCK1, IFT38, SLCO3A1, CENPH, THAP4, NEIL1, COX7A1, STIM2, POGK, EPS8, YIPF7, DNAAF4, ARSK, ZNF565, THAP2, C1GALT1, PDLIM5, OSBPL5, RAD52, CHL1, NOTCH4, C5orf34, PAK1IP1, TPST2, ZDHHC4, BAIAP2, RAMP1, TTLL4, LSP1, ZNF141, ZNF354C, IFNAR1, SFT2D2, TSLIG3B, TOR3A, PYCR2, TTC9C, KRT222, CTU1, PTPRG, STN1, AGFG1, ABHD11, PLCH1, MEF2D, PLP1, SQLE, PLCG1, NPM3, RASL11A, TP53, FAM133B, PIK3R5, CHD7, PAICS, RFESD, SCO1, HARBI1, HERPUD1, STARD6, VAMP4, UCP1, KLHL42, MNAT1, ERI1, DGKH, XIRP1, ZFP36L1, DHX58, PDHA2, TBC1D10C, CHAT, GNB4, CPNE3, MSS51, SURF1, SS18, MIB2, JAK1, CYTH4, AKAP13, MTSS1, MORC1, ZDHHC20, EMP3, ZNF704, ITGA7, LIMS4, B3GNT2, MORN4, TMEM18, NXPE3, GOLGA7, UCHL1, BCL6, RBL1, NHSL2, MXD1, FLACC1, RIOK1, INSL5, ABL2, NFKBID, AIM2, VSIR, MAP7D1, RHBDL3, ICAM2, IRF7, KLF10, AHI1, EPHX4, MOV10, OAS1, ARF6, KCNK6, MORC3, S100A1, FBXO32, CITED2, GLIPR1L2, TTLL12, SEPTIN6, ZNF322, DKKL1, CSTPP1, C6orf132, BST2, DEPDC1B, FGD5, CELF1, TES, HSD17B12, ECHDC2
Column: Table_1.xlsx-Tabelle2-GSE14308_TH2_VS_TH1_DN
Caption: A list of all MSigDB gene sets used for this analysis is available as **Supplemental Table 1**  Click here for additional data file

Genes (199): CHCHD6, PDE6D, PAPSS1, TARS1, CDC20, HTR1B, LSM1, C8orf76, NUP93, UAP1L1, ALDH18A1, ANAPC10, BANF1, PRKRA, FBXO10, FMC1, KCTD6, SYNJ1, MFSD12, PRKCI, PTGER2, SH3RF1, EIF1, GNRHR, TRAF2, MLKL, USP6NL, MT1E, EMSY, NDUFAF4, CYB5R3, UXS1, CORO7, WDR83OS, NPRL3, DIAPH3, BOP1, SACS, CUL1, PBX3, TP53INP2, PLCL1, TMEM86B, BCAT2, TMEM135, ANKRD46, IL9R, WTAP, HOOK1, HUWE1, CHURC1, SMARCD1, GCLM, ASCC3, ALS2, RNF215, TAPT1, CDK13, CLPTM1L, P2RY10, HS6ST1, CHPF2, DGCR6, RBMX, TBC1D21, PRRC1, MMGT1, DNAL1, CDC50A, TXN, GPAT3, MON2, SRXN1, APC, CAPN8, ALDH9A1, DMAC2L, GTF2A1, FNIP2, POMT2, SLC10A3, TDRD7, PPP5C, ZDHHC5, SRSF9, CRTAP, BSG, PFN1, INHBA, CENPN, EIF5A2, DTNBP1, PEX16, CASS4, ETV5, CARHSP1, ERGIC1, CDC42BPG, ROCK1, TMEM131, ISCU, EIF4E, SLCO1C1, ARHGAP18, POC5, CALU, AP1S1, FUCA1, CFAP251, CASP6, NTAQ1, DTNB, PDP1, MINDY1, SCAMP2, SOX9, HMGN3, COL4A1, FERRY3, PPP1R18, SIK3, RCL1, TLK1, PSPH, FASTKD3, ACTN4, FASTKD2, CAMSAP3, CALR, PGK2, PPP6C, RYK, DNAJB12, WDR81, CDH6, BCAR3, MLEC, PSMA3, ZPBP2, CRIP2, POLR2E, PAFAH1B2, MAML1, DDX19A, SPRED1, SLX4, HES1, GRIN2D, TMOD4, ATP8B2, GPR174, THY1, ATP6AP1, HNRNPH2, GPAA1, HDGF, RCC2, WDR26, VEGFA, PPP6R2, AUH, CAB39L, NEFH, WASHC5, INKA1, GLB1, NUP35, ANLN, VAT1, ARPC2, OSGEP, ZCRB1, ANXA4, RNF19A, CCDC126, ZNF638, WDR11, ORMDL2, CD99, CPQ, ST8SIA2, PLAA, MPC1, ERCC5, TAOK3, TLE3, ADARB1, SLC25A39, GAK, HNRNPL, UNC13A, ZNF808, VLDLR, ENTPD3, IL6ST, PLXNB3, EHBP1, RBMS2, ATP2B1
Column: Table_1.xlsx-Tabelle2-GSE14308_TH2_VS_TH1_UP
Caption: A list of all MSigDB gene sets used for this analysis is available as **Supplemental Table 1**  Click here for additional data file

Genes (197): C1orf50, KIAA0319L, DLGAP1, FIGN, EIF4EBP1, SRGAP3, IRF2BP1, ERMN, TRPM6, C8orf74, ZNF579, AP5B1, RFXAP, RAPH1, MUC1, MYH9, ZBTB49, PAQR8, ZNHIT2, NEK8, CARNS1, PHAF1, SHFL, MAB21L4, FLG, POU6F1, NUPR1, ADD1, ITGB1BP2, C1orf141, TNFRSF14, SPHK2, IL18R1, FAM149A, NOTCH1, VPS39, PEX11A, CHRNA9, NUMA1, GDPD2, SLC29A2, ZNF687, C4B, ZNF76, MIGA2, RANBP10, ACTL7B, XPO7, SBSN, ZZEF1, PRDM5, TBC1D2, DTX3, MAMDC4, DYNLT1, PLCB4, OAS2, GRK6, SPHKAP, RXRB, GDI1, SRRD, LGALS4, MAPK7, MAFK, PDCL2, GIGYF1, CD7, EML3, ARHGEF7, CARD19, ADAM8, MINDY1, PLXDC2, GPR152, MAN2A2, TNFRSF1B, CHRNA6, CDIP1, DISP1, COTL1, C4orf33, SH3RF1, TYK2, DCAF6, BCLAF1, C19orf67, H6PD, DAND5, OCEL1, EPN1, RPS6KB2, FAM81A, APPL2, RAB43, VWA3B, ZDHHC12, HEXIM2, ZAN, NAT10, PRDM16, BLOC1S1, VAMP2, PLA1A, SNX33, OPCML, SNX17, C2orf42, NME6, ROM1, ANGPTL8, KLHL4, MFGE8, RASGRP4, IRAG2, NFATC4, CCT8L2, TJP2, SPA17, SLC37A2, KCTD17, COPG1, WDFY2, ZNF697, MEI1, ZNF219, HIP1, NT5M, CBLB, DYNLT5, NR4A1, CARF, CD160, AARS2, RNF182, ANGPTL2, RBFA, C1orf174, ID4, LAG3, SLFNL1, CACNB4, NCAM2, RHOD, AMOTL1, EXT1, GNA11, TMBIM1, MYBPC3, TMEM219, PAQR7, TGFBRAP1, C1orf122, PRICKLE2, SLC9B2, NPLOC4, LTB4R, FAM20A, ARNT2, TDRKH, S100A1, IL1R1, CST7, PABPC1L, TMA16, LGALS3, ICA1, GLRA2, TMEM25, ST3GAL1, TPCN1, TEK, H1-7, GSTT1, AXIN2, MARVELD1, TBC1D2B, BCL2A1, LRRC39, PSMA5, CLDN15, MAPK3, AGTRAP, DGAT1, TONSL, AKAP1, CRYBG2, MOB3C, TEX35, AGER, SMAD6, MOCOS, SLC32A1, SLC24A3, TBC1D25, POLK, CRACDL
Column: Table_1.xlsx-Tabelle2-GSE25088_CTRL_VS_IL4_STIM_MACROPHAGE_DN
Caption: A list of all MSigDB gene sets used for this analysis is available as **Supplemental Table 1**  Click here for additional data file

Genes (183): DSG2, ALDH7A1, GNB4, GNAS, SGK1, C1orf21, OLAH, FBRSL1, SWAP70, CPE, LAIR2, ZDHHC14, NOG, SMAD5, DNMBP, ADH4, CISH, ZNF654, ZER1, DAPK1, TCEA3, MSL1, OVOL1, RAB25, SOX4, ZNF285, ADA, IGFBP2, SPIN1, C3orf18, AMOTL1, MAU2, BTBD3, PHKB, PAWR, DLG5, OTULINL, TNFRSF10A, FN1, CD33, IRX5, AHRR, BCL6B, SLCO4C1, INTS3, CCDC50, GCNT2, PLCG1, ZC3H12C, CHD1, CLINT1, RBM41, KLHL6, CBX4, SLCO3A1, LRRC2, SYPL1, SMC4, LY86, RAB37, ENPEP, SEPTIN9, CYTH4, HEMK1, HDAC9, LMCD1, ZNF3, ITGA5, AEBP1, PTP4A3, IL16, PIP5K1C, USP33, TOX, IGF2BP3, EFCAB14, FADS1, IFNGR2, TWIST1, CCNG2, LPAR5, CEP85L, PDE6G, DGKH, PARVG, BPTF, PDE7B, MGLL, TRIO, ARID2, RXRA, CRISPLD1, LYN, CD8B, EEIG2, SLC35F3, VANGL1, GPIHBP1, HVCN1, GADD45B, PTPN12, AR, MLLT3, RTKN, STARD8, ZNF883, CBX2, MARCKS, CHN2, LEMD3, CXXC5, NREP, IQGAP3, FOXN3, PDLIM1, ZNF711, KLHL36, ZNF234, DPYSL2, AJUBA, CALML4, LRRC1, TBC1D22B, STAC, ABI2, B3GNT2, NRIP1, SEC14L1, PCDH9, CREB1, NICOL1, GPSM3, IKZF4, TENM2, DACT1, CAT, ASPM, MAP3K20, SV2A, EPCAM, SCAF11, BRWD3, UGGT2, SUOX, ATXN1, TAMALIN, BASP1, DENND4C, KANK3, SUMO4, ARHGEF3, ILK, TIA1, SNN, SP3, ASIC1, RALGDS, COL18A1, CD96, CDCP1, BEND4, ARHGAP32, LIMS2, ARL11, SOCS2, KDM5A, SEMA4C, CD93, RIN3, KDM5B, SENP7, TCF4, HIPK2, ETS2, IKZF2, GLUL, UBE2E1, NFE2L2, ADGRL2, PRKD1, MED13L, GUCY1B1, TMC8
Column: Table_1.xlsx-Tabelle2-GSE25088_CTRL_VS_IL4_STIM_MACROPHAGE_UP
Caption: A list of all MSigDB gene sets used for this analysis is available as **Supplemental Table 1**  Click here for additional data file

Genes (200): HPRT1, AQR, ISOC1, CLTC, DNPH1, SRP19, OXSM, MTMR4, MRPL16, TPI1, TYMS, DDB2, NDUFAF1, MGAT2, PNP, TRNAU1AP, AHCYL1, CSNK2A1, UQCC1, KCTD5, CANT1, SMCO4, GNG10, ELAVL1, TMEM258, HSD17B12, NDUFB3, FAM3C, PAAF1, MANF, RRM1, GRK3, PSMA1, MMUT, GCLM, YWHAE, NCBP1, MYL6B, COPS4, JTB, EIF4G1, APBA3, TRIM32, UBFD1, PPP2R1B, ITPA, REEP5, PTPRK, AHSA1, RAB21, POMP, SACM1L, HBS1L, PRDX3, DIABLO, ATOX1, LIF, PSMB1, CRTAM, POP4, BCOR, NFKBIB, RACGAP1, GTF2E1, PSME2, LARP4B, JAK2, CYFIP1, AIFM1, MAMLD1, NSMAF, ZNF175, KLHL23, TSG101, FAH, COX8A, GOLT1B, FKBPL, TAP1, GALK1, TP53BP1, SNRNP40, CDK2, GLRX2, PSMD5, PARK7, TARS1, PSMC2, SLC1A5, ATP5PB, ERCC1, PPCDC, GPR171, ETFA, SEC61B, NME6, TIMM8B, STX6, DCPH1, NDUFAF3, FURIN, MICAL2, MIF, RNF34, COX17, PPM1D, YIF1A, BAG2, ACSL3, CNIH4, HIGD1A, SLC35F2, GET1, COPB2, ZNF267, FAR2, HINT1, MRPL17, TANK, WDR18, ITPR1, IFT25, MPDU1, NAPG, NUP93, TFG, FANCI, MRPS16, SLC16A1, CISH, TMED2, NCOA3, KPNA3, CCND2, CCR1, DGUOK, TMEM223, MTCH2, MED8, TGDS, BAX, SDF2, PPP1R10, KIFBP, CSTF2, ZBTB6, VDAC3, BET1, AASDHPPT, SRSF9, SCAMP3, WDR5B, ARID5A, GALNT3, ENOPH1, SPATS2L, CCRL2, MRPL18, SF3B4, TBC1D10B, NPEPPS, SEC24D, FDPS, PFKP, SDC4, TRIP12, TRAF1, CDT1, SEPTIN8, CLDND1, GFPT1, ALDOA, RAB23, IMMT, ZNF207, ARCN1, MRPL42, PRDX4, PDCD6, CCDC47, ZBTB24, MLH1, TARDBP, STARD7, FAF2, MINPP1, PCNA, TFRC, ETNK1, MTHFD1, ZWINT, LBHD1, IGFLR1, DARS1, OSBPL3, NME7, SLC25A44, CD2BP2, NEK7, RBM23
Column: Table_1.xlsx-Tabelle2-GSE22886_NAIVE_CD4_TCELL_VS_12H_ACT_TH2_DN
Caption: A list of all MSigDB gene sets used for this analysis is available as **Supplemental Table 1**  Click here for additional data file

Genes (194): RCOR3, SAMHD1, RAB40B, IRS4, MSL1, AKAP9, CREBBP, KIT, LLGL2, GFRA3, LPAR3, SF3B1, AZU1, ECHDC2, CFAP410, SF1, KLF7, MAP3K1, NIPAL3, AP1G2, IQSEC1, TRIB2, PCBP2, KAT6B, SGSM2, FAM193B, NDRG2, PPOX, WWP1, FAIM2, NPC2, NAP1L1, AMT, VPS13D, SIRPG, TSPYL2, STIM1, ARFGAP2, CIRBP, RSAD1, SMPD1, TP53TG5, RHOT2, APP, PRKCZ, SORBS3, TRAPPC10, VAT1, RPS6, ITPKB, LAIR1, SIPA1L3, TTC17, DMTF1, ATP1A1, BIN2, ZNF91, KLF3, UVRAG, ZNF768, PARP16, TSPAN32, ELANE, C11orf21, NKTR, CDC25B, KAT8, MCF2L, NLRP1, VTCN1, PHC1, LITAF, KAT6A, MAP4K2, CSGALNACT1, HEBP1, LDAF1, GP1BA, TPCN1, BIN1, KCNC3, SLC9A8, ANKH, DLG1, CHKB, MFGE8, ITPR3, RPL3, BANP, MAP2K5, SARAF, FBXO21, PTP4A3, ZNF83, SPSB3, ZFHX2, ZBTB22, RABGAP1, MZF1, ZNF710, CAMKV, NFATC1, IL11RA, HOOK2, TMEM123, KCND1, PINK1, PPP1R12B, TMEM8B, STX16, DUSP22, IP6K2, MYO15B, OSER1, TRAM2, LSR, ERP29, INTS1, SRSF5, ZFC3H1, MN1, COQ8A, RAB25, RHOH, DELE1, STAT5B, CCNT2, KLHL36, ARL4D, ERBIN, KLF9, PPFIBP2, PARP6, UBL3, LRIG2, CTSL, ISYNA1, BICRAL, USP34, LRCH4, STMN3, TTN, ZFP36L1, ERGIC3, SYNJ2BP, SUN1, DGKD, LMBR1L, SPG7, A4GALT, RGS12, LZTFL1, ATP8A1, P2RX6, COX4I1, CAPN3, SH2B1, IFI44, OSBPL7, S1PR1, OGA, SNPH, ST3GAL5, TCEAL4, PNISR, JADE2, KLHL20, R3HDM2, EIF3F, LYPD3, SNRK, LTBP3, AP2A2, SNX6, CUL9, NPIPA1, APOA4, TLE5, REC8, PHKA2, USP19, NCK2, DDX5, MYCBP2, CMC4, PXN, CEP68, ATXN7L3B, PAN2, USP4, TTC3, ARHGEF1, BDKRB2, FLI1
Column: Table_1.xlsx-Tabelle2-GSE22886_NAIVE_CD4_TCELL_VS_12H_ACT_TH2_UP
Caption: A list of all MSigDB gene sets used for this analysis is available as **Supplemental Table 1**  Click here for additional data file

Genes (200): PARK7, STARD7, SEC61B, DCPS, HINT1, IDH1, DIABLO, PSMD1, MRE11, ZNF180, DSN1, ZFYVE21, ACTG1, PPP2R3C, DNAJB4, PRC1, FANCI, PPP1R8, IMMT, CLTC, RBL1, WDR7, SDC4, GLO1, MIS18A, TMCO1, TNFSF10, PIGB, ETNK1, DYNLL1, MYL6B, ELAVL1, MT1F, TMED2, AASDHPPT, TAP1, MRPL35, ACAA2, RNF170, GALNT3, SEPTIN8, LARP4, LBHD1, COPB1, GFI1, WEE1, SLC25A12, ATP2A2, CDC7, NDUFB3, CASP3, TPI1, BAZ1B, H2BC12L, MCM3, NDUFC2, DYNC1I2, TOR1AIP1, RDH11, GAPDH, MIF, RRM1, PHTF1, UNC50, MT1G, PPP4C, CDC123, LDLR, MT1E, THYN1, REEP5, PSMG2, PSEN1, CENPQ, NOP10, RNF34, MSMO1, TTLL7, SNX1, CAMK1, PKM, BAG2, PDCD6, SLC25A44, GDE1, NUP153, COPB2, PSRC1, ATP6V1A, MINPP1, PSMA5, GABPB1, CPOX, TIMM8B, RAD51C, KCTD5, ALG5, ENO1, BARD1, COA3, PLAGL1, KIFBP, TM9SF1, POLR2B, DDB2, ZBTB24, CCNF, RRAS2, CEP76, DHDDS, IL4, KNTC1, HMGB2, CCDC86, TMEM33, TBC1D10B, SLC1A4, FADS1, SUPT16H, ITPR1, PSMC2, MTHFD2, BATF, MCMBP, SMC4, CRIPT, PCNA, NEDD8, SMCO4, TARDBP, TNFAIP1, DARS1, NAT1, COPG1, MT1HL1, MED18, HPS5, PIGF, ACOT13, PSMD5, MLEC, MAD2L1BP, TFRC, STAU2, STAMBP, ESPL1, CCNB2, APTX, PGAM1, PARP1, PDSS2, PIP5K1B, KIF3A, GK3, AP5S1, CCR1, GPR19, ZCCHC8, ARL6IP1, HJURP, NDUFAF1, EIF4G1, MGAT2, CCDC51, H2AX, TOP2A, ALAS1, H2BC5, OXSR1, CKLF, CALM2, KCNK1, ZMPSTE24, HSPA13, YWHAE, H2BC8, COX17, SMC6, OGFOD1, EED, VPS54, NEK7, ACTR2, CDC20, NUP133, CANX, RRM2, AGO2, TRIP12, OXSM, MPV17, FRMD4B, APOBEC3B, MED21, HEXB, FADS2, MT1H, SNX5, INVS, TYMS
Column: Table_1.xlsx-Tabelle2-GSE22886_NAIVE_CD4_TCELL_VS_48H_ACT_TH2_DN
Caption: A list of all MSigDB gene sets used for this analysis is available as **Supplemental Table 1**  Click here for additional data file

Genes (196): KLF9, LITAF, SMPD1, RPL17, CDC42BPB, XPO6, FAM110D, PLEC, CHD7, LIPT1, RPL32, EEF2, RSAD1, EDN1, NUMA1, UXS1, XKR8, ENTPD6, DVL2, TRAM2, GLS2, PLXDC1, DHRS12, MPO, ACTN1, LZTFL1, TRIM44, TRIM3, C11orf21, EAPP, P3H4, RETREG1, ELANE, ZNF692, PDE8A, IDUA, RBM38, FAU, RPL36A, UFM1, ZXDC, VIPR1, PRMT2, BEX4, EIF3D, TBXA2R, TTC3, CHRNB2, TMEM131L, ZNF91, CXCR4, WSCD2, PARP6, ZFPL1, PTGER1, GRINA, AHDC1, DLG1, CD248, CIRBP, LTBP3, INKA2, SACK1E, ANKRD6, TRIB2, LARS1, CSGALNACT1, C1orf115, RPS9, PEX16, ELF2, KAT8, TCEAL4, PABPC1, SPINK2, ANKRD28, USP19, GJA5, ZNF318, ARFGAP2, RASGRP2, FCGRT, SLC25A37, PTP4A3, ETV3, RPL3, CRY2, BAG3, HKDC1, C2, LYRM9, MAPT, LILRB3, PHKA2, OSER1, SAMHD1, SF3A1, SCARB2, CPVL, HIC2, TRPS1, MSL3, DDAH1, PGAP3, FAAH, RPL10A, KAT2A, PLAC8, UBP1, NDST1, BCL2, CMPK1, PRKG2, RXRA, RYK, NCK2, RIPOR2, ZCCHC14, ZNF394, ISLR, BBOF1, CDC50B, SNN, IFI44, PCIF1, RNF114, ZBTB25, MYO15B, PXN, PRB3, RAPGEFL1, ADD3, KCTD12, LSR, MFNG, TSPAN32, RPLP2, SLC25A36, B4GALT7, ZBTB18, TSC22D3, RPL8, VPS9D1, IPCEF1, ALDH2, THBD, SARDH, PRKCZ, PPFIBP2, STAT5B, CBX4, RPL30, TRMT61A, SLC48A1, ZNF609, TNFRSF25, COQ8A, FOXL1, CLCN2, FAM163A, DBP, MYH3, NEURL1, SMAGP, SYT17, VILL, CUTA, DVL1, RPS28, ECE1, DUSP1, LEPROTL1, C1QA, RREB1, RERE, GJB3, MYC, MYOZ3, NOSIP, A4GALT, RPL29, RPL21, CTNNA2, ISG20, SARAF, CLASRP, MYLIP, TNS2, ACBD4, DHRS3, HOOK1, RPS6, LY75, ITPKB, SLC2A4RG, SUN1
Column: Table_1.xlsx-Tabelle2-GSE22886_NAIVE_CD4_TCELL_VS_48H_ACT_TH2_UP
Caption: A list of all MSigDB gene sets used for this analysis is available as **Supplemental Table 1**  Click here for additional data file

Genes (197): INSYN2B, ABCA9, MR1, CLN5, TNNT3, KRTAP19-1, CASK, PRPF38A, TMEM167B, ITGB3BP, PNO1, IRX3, RNASE3, KDELR3, NUP50, RAB1A, PDP1, CYB5R4, GCOM1, FAM50A, FAIM, BPIFC, MMUT, NALF1, LRRC49, RPL7, ZNF81, TMED3, GRPR, MTERF3, SLC7A9, SOX6, DBNDD1, TRPC5, NUP88, ACP3, POP4, TRAM1, ADAT1, AKR1E2, LAS1L, NFIL3, ZNF420, POU1F1, CD48, CREBRF, S100A14, SLC10A7, WDR75, ORMDL1, MYOD1, LARP4B, PDCL3, ATP6V1A, SPTA1, CFAP36, TAF9B, SDCBP, RBM7, DENR, INPP1, MRPL40, COMMD3, CDC42EP4, RNF148, CMTR2, SRSF11, ZNF264, DHX32, ATAD1, TMEM182, HPGDS, PSPH, FERMT2, FGF8, KLHL7, TXNDC12, HMGB4, GLP1R, TPP2, CILP, SPACA1, EED, TMPRSS11F, ADAMTS12, WASF1, MCFD2, SELENOF, SCYL3, LCE1D, MED4, SCFD1, UBE2L3, ANKRD33B, PHAX, MAGOHB, MAGI3, FBXL4, RPAP2, FOXP2, EIF3E, IL22RA2, TBC1D15, NT5DC1, GPR171, PSTK, MAGEF1, ZNF143, AFG2A, ADRB3, FRMD3, CCR4, ALG14, OTULINL, HACD2, TRIM59, DCUN1D1, ZNF750, ZC4H2, TPD52, PABPC1, TBC1D21, GPR18, LRIT1, ABCD3, TMPRSS3, DEFB116, DCDC2, ZSCAN5B, MRPL18, NSMAF, NKAIN2, MTBP, COQ10B, ETFDH, LDAH, HRG, WNT8B, EMB, EPAS1, EHHADH, PAK1, CLEC6A, IER3IP1, VCPKMT, GOT1L1, DLD, HRCT1, FMO2, CBLN4, GPC6, DISP3, CPED1, RIDA, KLHL41, PTGR2, PBDC1, ADAM8, KLHL27, SHANK3, BNIP3L, PTK7, AGFG1, HCCS, PRG4, S1PR5, SELENOP, EXOC3L2, MMGT1, ZNF790, SPATA17, YIPF5, BMPER, NKX2-6, CACNA2D1, NIFK, RARS1, PRKAG3, FAT1, PDCD10, ZBTB25, CCT8, ILDR1, VPS13C, HDAC2, SNX7, SMPD4, MTRR, DNER, NPTX1, CCDC136, PLEKHH2, SLC71A1, FOS, SLC35B1, RAB7A, RUNX1T1
Column: Table_1.xlsx-Tabelle2-GSE16385_UNTREATED_VS_12H_IL4_TREATED_MACROPHAGE_DN
Caption: A list of all MSigDB gene sets used for this analysis is available as **Supplemental Table 1**  Click here for additional data file

Genes (197): GSN, SELENOW, RBP4, PRXL2A, CRHR2, FAM229A, PPARG, NT5C3A, SERINC5, CCR3, GPM6B, HYOU1, LIX1, ST3GAL6, MGRN1, PRDX5, MZB1, RELCH, TMEM63A, SLC35F5, TCIM, SH2B2, STAC, ENTREP2, DMAC2L, CEBPA, OAT, VPS35, GOLGA3, MCFD2, RAP2A, SIK2, ADK, EPCIP, CASP1, GPAM, CAMLG, KIF3A, LAMC2, TBC1D10A, COL18A1, MAP3K2, HEXIM2, SFT2D2, SUGCT, SPECC1, GHRL, FAM20B, TVP23B, CFAP276, CDCP1, SNX2, ADAMTS15, RALB, HMX3, GZF1, HCCS, HSPA13, MAP4K3, IKZF3, SPEG, RCL1, MGAT4C, NPNT, SEC22B, TFAP2E, MOXD1, SLC12A2, ADGRA3, ADAM12, FAM219A, DLG1, DAAM1, GLB1, CYP11A1, ZNF260, MYOCD, RND3, MVP, HSD17B3, RAB33B, LGALS8, CFAP57, USP16, B3GALT5, VPS26C, ZFP1, VKORC1, ZPBP2, NUMB, DPY19L3, ORMDL3, SLC25A19, ACBD7, RAB27B, MTMR6, AKR1C3, MAG, ALG11, HIGD2A, PNMA5, PPIL4, AFF1, HSD17B12, IQCF1, TSGA13, LY96, CANX, TFG, QTMAN, GFPT1, RSU1, TCF21, ZNF446, ITM2A, GJA1, ATP6V0E1, NR3C1, RAB1A, NIPAL1, NUS1, SDE2, VAMP5, DACH2, BCL2L15, ERLIN1, IBTK, BTAF1, ARID3A, TSPAN33, TRIO, MARCKS, CA2, YBX2, CYP1B1, ARV1, CD300LD, GFI1, SLC38A10, TMED9, HS3ST1, HOMER2, FLYWCH2, YIPF5, CREB3, SDF2L1, NMT1, FCMR, LAPTM4A, ZMAT4, GFPT2, IL12RB1, TSPAN6, NIPSNAP3A, DRAM2, TACSTD2, SLPI, FOXQ1, OAZ2, NPTX1, RNF152, GPC5, ARF4, FYTTD1, UBE3D, TBK1, ANKH, TMTC2, SLFN5, ITGAX, CLCN4, MMP10, MMRN2, FAAP20, TMEM106B, TMEM168, CCDC126, FAF2, PSEN1, CA5A, MT2A, BCAR3, TMEM167B, C19orf33, CSGALNACT2, TSC22D2, GOLPH3L, TMEM263, HIPK2, RAP1B, RABL3, WDFY4, CTSK, LTBP3, PON3, CXCL1, SFT2D3
Column: Table_1.xlsx-Tabelle2-GSE11924_TH1_VS_TH2_CD4_TCELL_DN
Caption: A list of all MSigDB gene sets used for this analysis is available as **Supplemental Table 1**  Click here for additional data file

Genes (200): ARL6IP4, USP18, FNIP2, MRPS15, C1orf21, MADD, GNB2, SGK3, DENND6A, CCNK, METTL22, LAT, COL2A1, CRTAM, GAN, RGS3, FAAP100, LTA, RCN2, POU2F1, RNF38, YTHDC2, ISY1, GNPTAB, OXA1L, WDR27, CACNG4, SREK1, C1QL2, LTK, NAPRT, MRPS21, CARD6, ZSCAN10, MPP1, DONSON, NELFA, EXOC7, CDK14, TFDP1, ODC1, C19orf38, QTRT1, IPO9, MIB1, HSPBP1, NUP214, SMYD3, GCSH, PRPF4, MMP3, MRPL16, MDP1, CX3CL1, NUDT9, AKR1B1, SWT1, DDX41, SEC24B, BST2, FHL2, SMG7, GFOD1, CDH15, CCT2, PPM1J, MYO19, POLDIP2, NR0B2, MAP3K7, TAGLN2, KLC3, RBAK, MTA2, TMPRSS2, BRMS1, NOC4L, AAAS, HEG1, HSPA4L, CASC3, AAGAB, RSPH6A, FRAT2, PPP1R8, USF3, SLC6A5, SERPINB9, C1orf159, HOMER1, CARD10, AIDA, HSD17B2, SCARF1, CHRM3, THOC5, COX6B2, CBX6, TXLNB, VIRMA, PTPMT1, BAG6, PRKAR2A, PPA2, POLR3F, CFAP54, PTGDR2, SNX27, BAX, ASPN, LMO3, MSI1, UHRF2, CRLF3, NSUN4, GBP4, DCPH1, MRPL30, JAKMIP3, ICAM2, MEF2D, GCH1, ZFPM1, PKNOX1, BOC, DRC9, PDCD7, EFEMP2, CHKA, RPP40, NTAN1, MCM9, UBE2B, ARHGAP9, NOC2L, SLC27A1, MFNG, TENT4A, C19orf44, IFITM10, SLC25A4, KIAA1549, JADE2, PRDM5, DLK2, CPA5, ABHD8, FCSK, GFRA2, TGM6, NKG7, DCAKD, INTS2, PABPN1L, C11orf52, DCLK1, EEFSEC, MFAP3, BEND4, FSAF1, FAM221B, FREY1, UBQLN4, S100A14, PRMT7, KCNA4, NOP56, ZNF473, DGKD, STARD10, KAT2A, ACSL6, RAD23B, RUNX2, GLYAT, DGKE, AARS2, UTP25, PSRC1, CORO1C, RPS27L, PPP2R5D, GTF2F2, ASPG, PAQR6, NEFH, SNRNP27, HSPA8, ATG7, BRPF3, RIN3, TAF5L, RNF112, GREB1, RASAL1, PNMT, NXPE4, TRIM8, THOP1, SELP
Column: Table_1.xlsx-Tabelle2-GSE11924_TH1_VS_TH2_CD4_TCELL_UP
Caption: A list of all MSigDB gene sets used for this analysis is available as **Supplemental Table 1**  Click here for additional data file

Genes (40): KRAS, JAK1, MYC, RAF1, FOS, PIK3CG, PTPN11, PIK3R2, MAPT, PIK3R1, IL2, RPS6KA1, STAT5B, JUN, SYK, RPS6KB1, RPS6, STAT5A, STAT3, SOS1, ELK1, GRB2, RPS6KB2, BCL2, JAK2, MAP2K1, SHC1, BTK, IL5RA, MAPK3, CSF2RB, GSK3A, AKT1, LYN, SPRED1, FOXO3, MAPK1, GSK3B, MAP2K2, STAT1
Column: Table_1.xlsx-Tabelle2-WP_IL5_SIGNALING_PATHWAY
Caption: A list of all MSigDB gene sets used for this analysis is available as **Supplemental Table 1**  Click here for additional data file

Genes (14): STAT5B, IL5RA, PIK3R1, GRB2, PIK3CA, IL5, CISH, PIM1, JAK2, LYN, CSF2RB, PTPN11, STAT5A, SDCBP
Column: Table_1.xlsx-Tabelle2-PID_IL5_PATHWAY
Caption: A list of all MSigDB gene sets used for this analysis is available as **Supplemental Table 1**  Click here for additional data file

Genes (28): IL13RA1, IL17RB, ITK, DENND1B, MUC5AC, RETNLB, PTGDR2, ARG1, CRLF2, KLK11, MRC1, CCR4, CCL17, IL4R, CCL22, ECM1, GATA3, ARG2, IL9R, IL33R, CCL8, STAT6, AREG, CCR8, MAF, CCL1, PRKCZ, IL31RA
Column: fmed-08-664045.nxml--Symbol
Caption: list of all MSigDB gene sets used for this analysis is available as Supplemental **Table 1**  Identifier gene set for type 2 immunityIl33Il25Il4Il5Il9Il10Il13Il31TLSPAREGGATA3MAFSTAT6CCL1CCL8CCL17CCL22IL1RL1PTGDR2IL17RBCRLF2CCR4CCR8IL4RIL13RA1IL31RAIL9RDENND1BITKARG1ARG2ECM1PRKCZRETNLARETNLBCHIL3MUC5ACMRC1

Paper: PMC8200538
